Paper: PMC13788565
Gene lists read by software from the paper's tables and supplementary files (Rummagene). Names were converted to human gene symbols, whatever the organism studied; row order is not kept.

Column: v1.xml-Table_9-Gene; v1.xml-Table_10-Gene
Genes (5): S100A12, MMP8, IL6, MMP9, CXCL1
